Paper: PMC2863309
Source: Rummagene, which extracts columns of genes from supplementary tables. Genes are given as human symbols even where the study used another organism, and not in the table's order.

Column: v1.xml-Table_1-TABLE_1-1_Genes_affected_by_treatment_with_dexamethasone_only
Genes (19): AKR1D1, AMIGO1, ASB9, BTG1, DUSP6, GSDMD, HNRNPA2B1, HSD11B2, MAGEA1, MAGED4, MSX2, NRTN, PDK4, RANBP3L, SAP30, SCRG1, SRD5A1, TCEAL1, UBE2E3

Column: v1.xml-Table_2-Table_2-1_Genes_affected_by_treatment_with_17β-estradiol_only
Genes (19): BCAM, CD55, CMTM7, EGR3, FAM216A, FHL2, KANK2, LRP8, NKAIN1, NPY1R, PDCD2L, PDLIM3, PEG10, PNRC1, RBBP8, SLFN11, TLR8, TNFSF14, TSPAN10

Column: v1.xml-Table_3-TABLE_3-1_Genes_predominantly_changed_by_proteasome_inhibitor_independent_of_either_dexamethasone_or_17β-estradiol
Genes (33): AZI2, BCAM, BICD2, BRCA1, CALCA, CD44, CHD1L, DNAJC21, DUSP12, GADD45B, GSDME, JARID2, KAT2B, KDM4D, KLHL13, KNG1, NOX4, ODF2, PLEKHA5, PSMB1, PSMD12, RELN, RFC1, S1PR5, SAP30, SLC18A3, SMYD1, SOX4, TAF7, TMT1A, ZNF319, ZNF552, ZNF576

Column: v1.xml-Table_4-TABLE_4-1_Effect_of_proteasome_inhibition_on_transcripts_encoding_RNA_Polymerase_II_regulatory_factors
Genes (22): BRF1, BRF2, BTAF1, CCNK, CDK9, CTDP1, CTDSP1, CTDSPL, ELL, ELL2, ELL3, MED10, MED28, MED6, SSU72, TAF10, TAF13, TAF1A, TAF1B, TAF2, TAF7, TAF9

Column: v1.xml-Table_5-Table_5-1_Proteasome_inhibition_affects_transcription_of_genes_involved_in_development
Genes (19): HOXA1, HOXA10, HOXA5, HOXB2, HOXC10, HOXC11, HOXC13, HOXC6, HOXC8, HOXC9, HOXD13, HOXD3, HOXD8, HOXD9, LIN28A, LIN7A, LIN7B, LIN7C, SEL1L
